Paper: PMC10540565 (part 1 of 3)
Gene lists read by software from the paper's tables and supplementary files (Rummagene). Names were converted to human gene symbols, whatever the organism studied; row order is not kept.

Column: NIHMS1928233-supplement-4.xlsx-S2A_Polysome_MPRA_Mut_Stats-Gene
Caption: TE changes (false discovery rate [FDR] < 0.10) caused by each mutation using xtail (**Table S3**)
Genes (1931): KDM7A, TNFRSF11A, TRAF3, PRRC2B, NUDT16, CORO1C, EIF4E, JCAD, STAU2, SMLR1, TMEM64, GPR12, MTUS2, NETO2, STX6, DPY19L4, FAM131B, CAND1, RBPMS, USP13, TMEM132B, AK1, CD93, NOS1, LRRFIP2, ZNF780B, MFAP3, BZW1, SOD2, ASAP1, PLXNB2, TNFSF15, ZNF519, DESI2, CAPN5, ANKLE2, AZIN2, TOX2, TMCO1, GRIK3, NDST1, CHST3, PPP4R2, ZNF254, MS4A1, RNF212, KCTD17, PARD6B, CBL, CLN8, FBXO45, SPAST, VAPB, RYBP, CALD1, SFRP1, SETD1B, PDIA4, XPR1, SERPINB8, GTPBP10, CKAP2L, ZNF827, MMP15, PCDHA10, POU2AF1, RCN1, ZFHX4, UCK1, RAB6B, LPP, IPCEF1, RNF2, VKORC1L1, PLEKHM3, FCRL2, RBM33, SPOCK1, SV2C, ZNF662, DOK6, MON2, SYT11, GTF2H5, NFE2L3, PTCD3, SAR1B, TF, EIF4E3, PRR11, SERTM1, E2F3, PYGO1, SYT16, RC3H2, ZNF544, VAT1, ZC4H2, OPA3, LRP10, CALN1, SLC5A8, FIBIN, PPP3CB, FAM227A, OSBPL6, ZNF850, LIN7C, PLEKHA3, CEP63, JAZF1, PARD3B, SPATA18, TMEM87A, RO60, ENPEP, TMEM215, CHST6, RPL27A, SNED1, NHLRC2, SKP2, LAIR1, CNR1, TRIM67, ZNF33A, PTPN3, DELE1, HNRNPU, ARHGAP31, TSPAN14, SEMA6A, TIMCC, PTGR3, SEC62, SLCO2A1, XCR1, MMP14, ZNF248, DTWD1, FOXO3, SEMA3A, MTX3, UBE2W, BBS1, CPEB1, ACVR1B, DCN, ZSCAN23, STK38L, NCAM1, ATP2B4, ABCC5, NFAT5, DIRAS1, DIO2, PLPPR4, SHISAL1, CNPPD1, PDK3, CAMTA1, RAB3GAP2, RIC3, IL4R, CA8, ABCG4, RTKN2, ADH1B, ZNF398, EIF4A2, GALR1, TUB, TESMIN, LGI2, WDR36, MYO5A, KBTBD11, DCLK1, CNTN5, KIAA1958, ASCL1, GJC1, COG3, PANK2, GORAB, SPCS3, VPS18, ERC1, DDX6, SSTR1, DCAF4L2, CPNE3, C9orf40, CDKN1A, MSI2, ZEB2, PCDHB4, CDC27, FECH, KIAA1549, TRIM71, HDAC3, AIF1L, CHML, OSBPL8, CTHRC1, TBC1D24, ERO1A, SNX1, ETS1, ZNF287, EIF3M, ST8SIA2, TMEM185B, MASP1, PRKCB, MAPK1IP1L, VGLL3, YOD1, WDFY3, AR, RTL6, MAP7, ZNF738, AHRR, GRAMD4, IL1RAP, COG5, CHRM3, RNF125, TMTC3, C11orf21, SGCD, SNAP25, LANCL3, CLIC4, ST3GAL6, CNOT6, ZNF385D, ADRB1, CLEC18A, RNF185, CEP15, TTL, BTAF1, IFNAR1, WNT9B, HCN1, ZNF492, FNIP2, PPP1R37, PADI1, CASZ1, YWHAG, HHIP, MIPOL1, PTPN21, TSPAN11, SKA1, SKI, ETS2, LPGAT1, ZNF614, CCND1, ADCY6, PON2, UBXN10, ABR, ILRUN, SOCS7, FAT3, CBX5, ADCYAP1R1, CEP78, RNF133, DZIP3, SDC3, ATG101, MTMR9, ACTR3C, ATG2B, TMEM70, STAT5B, B3GALT5, MTSS1, BBX, MON1B, SLC1A2, NWD2, SMAD3, PIANP, DCHS2, PXMP4, RPS6KB1, ARMC10, ZDHHC14, ELP1, CASP14, KPNA6, SLC39A9, CALHM5, BTN3A2, CADM2, PDZRN3, EPS15, MC2R, JDP2, KPNA5, ACO1, MTHFSD, EGFR, ESR1, KCNC1, E2F8, ZNF704, NUFIP2, FRK, NDUFA10, S100A7A, PSIP1, TNFSF8, DNAJC18, GVQW3, MXD1, STIMATE, CHST11, RAPGEF6, TIMM44, SCN7A, RPL13, ASXL2, NT5DC3, KCNJ12, SLC19A3, CDC5L, SEMA5B, ACER3, H6PD, ARID1B, RSPO1, TEP1, NAALADL2, COL7A1, PCDH17, PHTF2, NFX1, SNX24, RSPH3, PCARE, RUNX2, CTDP1, CAPZA2, CNST, SHB, PDE1B, GPC1, PLEKHA8, SAMD4A, CAMK2A, CTNNA2, PYGO2, AP5M1, LRRC8C, PGRMC2, GATA2, SPIN3, CDH8, PPM1F, MGAT4A, ZNF292, GPR180, IL18R1, CRISP3, SMARCA5, C1D, CTSB, EDIL3, GLP1R, METTL8, MAN2B2, MVB12B, DDHD1, CCSER1, PIAS2, GPER1, CLDN12, CLCN3, ABHD5, ADO, ST6GALNAC3, KNG1, DDX52, SLC26A2, PDLIM5, TRUB2, ZNF84, KLHL3, DIPK2A, AQP3, ZIC2, SMARCA2, EMP2, CCDC186, POU6F2, DIDO1, SLC6A2, PTPN2, MARCKS, RPL22L1, DCUN1D1, SHISA9, KCNB1, MRPL19, CNTNAP2, ZHX2, DNAJB6, VWC2, GPR146, EBF1, DTNA, GABRG1, LSAMP, GABBR2, SCML4, GABRP, CYP4F3, ERAP1, TWF1, PRKAR2A, PANK1, NUDT4, ZFP62, TIMP2, KCNK15, NKX3-1, ZBTB34, ZDHHC21, MMP25, KCNMB1, MECP2, FAM120B, GPRC5B, ZYG11B, PMPCB, MED22, ST8SIA3, FAM171B, ZSCAN22, PJA2, FOSL2, SLC30A7, PLA2G2F, HRH4, PML, SCRN1, GUCY1A1, KSR2, PGCKA1, FAM199X, JPT2, GNL3L, GFOD1, NECTIN1, SLC2A4, SPSB1, RAB9B, MSRB3, GRIN2B, ZNF512B, ETV6, EYS, NMUR1, CDH19, PAICS, DDX54, PLCXD3, TLR6, CMTM8, ITPRIPL2, TSPYL4, KCND2, CCDC93, CDIP1, LRRK1, C2orf68, SLC4A2, ERICH3, ZNF37A, MAP2, CBX6, LOXL4, CDK1, C9orf78, NEURL1B, CD8A, MARK1, FMNL3, COL4A1, GBP2, CELF5, MED28, B3GNT5, GUCY1A2, WDFY2, LHX9, CYP26A1, ERGIC1, POP4, TNFRSF21, ADAM11, ZNF805, EIF4EBP1, OSTM1, H2BC21, FRMD6, ATP11A, TMEM98, PPP1R12B, SMIM22, FCRL4, TACR1, FZD4, LIMS1, USH2A, SMIM12, IKZF3, XPOT, ADGRG6, CMKLR1, GPR26, SLC25A5, CIT, TLCD2, FGB, SMU1, EFR3B, ST6GAL2, SLCO1A2, NDUFA11, ADAMTS18, TAOK1, GABRA4, C4orf54, CIRBP, RASGRF2, FGFRL1, ZBTB39, BAZ1B, BCL11B, SSBP2, RRP15, GPR107, THAP1, BCLAF1, ABO, RAP1GAP2, NKAIN2, NLN, WIPF2, D2HGDH, SRARP, NUCLEOLIN, LONRF2, UVSSA, CLEC14A, UBE2J2, ANXA13, PRDM8, GRHL2, HDAC4, ERG, CSNK1G2, ALG9, CORO2B, PCDHA4, ZNF652, ATP2A2, HEG1, PIK3IP1, MARCHF2, ABHD2, SETX, SLC24A4, CAB39, PLD1, PARVA, CSF1, CCBE1, SYNPO2, C1QTNF8, GFRA1, CHIC1, GRK3, BRWD1, GNE, POU2F1, SHC3, SORCS2, SIX4, GRB10, ERCC4, PTGER3, MED13, VTA1, CACNG8, B3GNT6, SH3BP5L, GINS1, IFT56, CFAP91, PTPRO, DONSON, RFX3, AGPAT3, NACC2, GDNF, XYLT1, SIRT5, DENND5B, SLC2A13, CYP4F11, MDM4, SNX30, FNBP1L, EEIG2, TFAP2A, AP4S1, TMEM18, LRFN5, ZNF264, ZBTB35, VSTM2L, TGFBR3, TENT5A, SDHAF1, LRPPRC, CADPS, PDZRN4, CEP126, HGH1, COX6B2, GLIPR1, PCYOX1, ITPK1, CSNK2A1, ANKRD23, SEC14L1, CCNT2, PIP4P1, PLXNA4, SREK1IP1, IKZF1, CRTC1, ITSN1, MSR1, C6orf132, TRIM25, PIP5K1C, ABHD18, ITSN2, PRRX1, LPAR3, SLC16A6, FBXO36, AKR1C2, SHE, ZBTB41, CMTM4, MBL2, BTBD7, RALGAPB, HIPK3, CSTF1, SERTAD4, DNAJC5, LRRC15, ELMO1, SORCS1, DPP6, TNPO1, NANP, IL6ST, PLAT, ERI1, BMF, CBX7, ATP13A3, FOXA1, RGS21, TRDN, SLC37A1, RABGAP1L, RUNX1T1, HS3ST6, ZBTB5, COL11A1, PSAT1, LUZP2, UBN1, CD1C, TBC1D2B, ZBTB20, C1QTNF1, DCDC2, TSLP, MYRF, NEU3, UGT3A1, TSPAN9, BAIAP2, MBP, IGF2BP2, CEMIP2, KLF11, CDH7, KIDINS220, PPP1R3E, FREM2, CCDC71L, VPS13B, FGD4, PLA2R1, RND3, APH1B, SYT2, FLRT2, ZNF451, PATZ1, PURA, RBBP4, MGAT4C, CYP1B1, DICER1, GABRB2, ABAT, OLR1, TNS1, PCSK5, CPNE2, MAP2K6, EDF1, OTULINL, FXR1, PGAP1, PPM1K, SOX11, HOXB13, TBC1D28, RIPOR2, KIAA1549L, TOLLIP, CRY2, CCL28, FAM163A, PXDN, COL13A1, SOX5, MEGF6, HAS2, SRGAP1, NRP2, CHST1, RPS23, EYA1, FTO, SLC35A5, PIP5K1A, CNTRL, TMEM135, PPHLN1, CHD8, HECW1, RTN4IP1, VSTM4, TNFAIP2, ARMH4, PPARGC1A, SRR, RARB, CEP104, P2RY2, ZMIZ1, SDK2, AGPAT4, CHRNA6, FAM181B, RFLNB, GPATCH2, RALGAPA2, SCLT1, RUNX1, EIF5AL1, KCNS2, CCDC57, KIAA0040, ZNF322, CSNK1G1, C2CD2L, TOX, GDAP1, POU3F2, HS6ST3, PHLDA1, NKD1, CDK6, AGAP1, CCR6, SSX5, CYP20A1, AP5B1, IL2RA, GNB4, SLC38A10, STX3, POLH, COG6, HP1BP3, AP1G1, SPATS2L, ZFP41, MAML3, PLXNA1, THRA, RCN2, ZNF605, ARL5B, ZNF701, HDAC5, GIPC2, ASH1L, LSM8, ITGB8, GDAP2, PRDM2, GRAMD1B, ACVR1C, DDX31, WDR20, PSME3IP1, SPRED1, BTBD9, LSM11, HAPLN1, GRIP2, ZNF25, CPM, MMP16, CLXN, RAX, EXOC5, ONECUT1, VPS53, RPP30, PMP2, NFYB, HPSE, PAX5, PPM1A, ATP9A, DNAJB4, HSPA12A, PLCL1, BEND4, FGF12, ADAM23, DYNC1LI2, MTF1, ZC3H14, ZBED3, TMTC1, GPD1L, VSIG10, ST8SIA6, CYCS, GNAL, SELL, CREBRF, PTPRT, ZMIZ2, RAP1GDS1, KCNMA1, RRM2, TMEM109, ATXN7L3, SERINC5, ATF6, SLC4A4, NR4A2, ST8SIA1, FKTN, NDUFV3, HHLA1, FUT9, C1orf21, HOXC13, TBX3, TENT4B, LDLRAD4, NMNAT2, KCTD10, ATXN7L1, SESN3, LRRC27, STEAP2, SPN, C14orf132, AGBL5, PPP2R5C, CREG2, TOR1AIP2, PNMA5, HYCC2, SLC6A6, SRRM4, TIMP3, CDH6, RAB22A, YWHAZ, ATXN7L3B, HAUS3, TBC1D22A, C5orf63, NAAA, ZNF268, NDST3, TRIM66, CRIPTO, KCNA2, TXNL1, BRD4, CSNK1A1, MBLAC2, EPM2AIP1, L3MBTL3, USP31, ADAM12, BCL2, GATA3, AMER2, MDFIC, HIPK2, LFNG, ATG13, MOB3B, SCIN, NLGN1, LRPAP1, STEAP4, KRTAP10-9, KLRD1, NCOR1, NCOR2, SHROOM1, HELZ, IQSEC3, ZNF577, PRDM16, CPD, SPIB, CD209, CBLL1, SRGAP2, AK4, RSPO2, CTDSP2, ZDHHC11, ZNF445, SYT14, RAB8B, KIF3A, ASPA, UBR7, SRSF1, ABHD17C, PILRA, KCTD20, GOLGA8J, DHRS12, ASTN2, TMTC2, ZIC1, ZNF175, SBK1, CYLD, ESR2, YIPF5, HIF1AN, GGCX, THAP2, PRKAA1, HDAC2, MID1, ZNF578, TAPBP, ANKRD54, DPYSL5, GATA4, CD47, KLK2, SLC6A11, NAP1L1, ZBTB47, THSD7A, SYT1, ZNF680, LYPD3, INTS6, TCF4, KCNQ3, MEI4, TMEM51, GSR, ATRN, IFI44L, TNRC6B, ONECUT2, ATXN1, PKNOX1, GALNT16, HRH2, TSNARE1, TAPT1, GPR85, FOXP1, C10orf53, ARHGAP42, TET1, CAMK2B, MYADM, GALNT15, ELAVL2, TSPAN5, PRKACB, VAPA, PHC3, PRTG, GK5, YY1, STN1, GPR173, PHKA1, GOSR1, USP45, RIMS3, CNKSR2, FITM2, PPP1R15B, ADA2, ASAH2, PURB, NCAM2, CDH2, AKR1C1, MAPK8IP2, SORT1, LMBR1, GLRA3, SLC7A5, FZD1, FOXN3, LTBP2, SNX20, ADAMTS4, PUS1, WDR97, MYD88, BCAT1, EMB, MGAT3, BDKRB2, KIF21B, PDK1, CORIN, DAAM1, OTX2, ACVR2B, RNGTT, LCORL, SLC12A4, AFF3, NAA50, C8orf34, LATS1, SH3RF3, ILF3, EN2, EIF5A, PRKAA2, ZNF81, ZBTB7A, UTP25, PSD3, PCDH9, COL16A1, PGP, ITGA2, LRP1B, CTSV, RPUSD2, IRAK3, BMPER, SLC7A2, ANKRD44, RASAL2, OPN5, DUSP8, PHF21A, PIGS, SEC63, TRMT9B, NIPA1, NSD1, DPYSL2, TFAM, STK35, CHODL, ZNF667, METTL22, NFATC1, MICU3, CLMN, LNPEP, AKT3, ARMC7, SLC9A8, PI15, MPHOSPH9, GCNT1, UCP3, ABCD2, SRBD1, JAM2, EFNA5, PPP3R2, DBF4, SPIN4, FCGR2A, ABCC4, RELCH, FBXL7, ARMC8, BRINP2, FYTTD1, PRND, CACNA1E, NTRK2, CXCL12, KIRREL1, TRIM22, MIDN, VPS39, MRPL42, ZNF488, C13orf46, ZNF587, HIF3A, ARHGAP5, DSC3, TRIB1, ATG4C, CCDC6, RAPGEF3, IGSF11, POLR3H, SLC5A5, ZFP14, HPS3, GPRIN3, ELN, FBXL18, ZNF365, ANTXR2, PHF19, TUSC2, SIGLEC8, FOXA2, CAMK1D, STX7, FCGR2C, TRIM56, TAF10, RNF150, ZC3H12A, SEC14L5, KIAA1328, ENTPD7, UBE2G2, NFIX, ZFR2, ADGRF1, MAP1B, CMC1, GJD3, CIITA, CTCFL, TRPS1, PCDH7, FYCO1, GLI3, DNM3, PTPN14, RPS6KA5, GLI2, NSD2, VSTM2A, PBX1, SLFN13, XKR4, CTC1, LMLN, FBRSL1, FCGR3A, SLC6A15, HEMK1, NEDD4L, GAD2, SLC16A7, GPR137C, VMA21, TRIP12, RER1, C1orf115, ROR1, FADS1, ZNF536, PTGIS, ASAH2B, RAB3IP, KLK15, SLFN11, KCNA1, BTBD3, RNF169, ARFGEF3, NALF1, TRAF6, IL17REL, TMPO, CUX1, CREB5, CEP68, FBXW5, NEGR1, ZNF534, GRIN2A, NAA30, ZWILCH, FNIP1, ANKRD34C, PREX2, PLCB4, SP3, LRRC28, VCF2, C2orf72, ATMIN, NEDD9, NEUROD4, DBT, ADCY1, ARIH1, EZH1, PCDH18, MRPS33, CRISPLD2, TTC7B, RPA1, SSPN, GABRA2, FER, GUCD1, CELF3, TMEM184A, FBXO32, SLC2A3, INHBA, FBXO28, TRIM62, USB1, NELFB, PGR, SH3PXD2A, ZNF423, AP4M1, SHOX, MDM2, ZNF831, TRAF1, SLC35E3, A4GALT, ATP2B2, PVR, TMEM269, GIPC3, IMPG2, FOXI2, CFLAR, EPAS1, VPS41, DSEL, UNC5D, HSBP1, PPP2R5E, FLT1, FGD6, LSS, LHFPL5, ZNF737, ACTN2, TPPP, KCNJ6, SYNJ2BP, SNX21, HYCC1, GABRB3, GMPS, ANKRD33B, TMEM140, SLC35E1, PDE1C, BACH2, STRN, NOL9, CAPZB, UNC5C, CKMT1A, DGKG, ISY1, C10orf67, SLITRK4, SPIN1, HOXB9, C11orf87, MEX3A, SLC10A7, TMEM178B, LCLAT1, RBM8A, GXYLT1, SPATA13, TRAM1, ZNF26, LBH, BOK, TDG, REPS2, IGF1, CST3, ZDBF2, EPHA3, CELF6, TTC9, ANKRD36C, ATG12, TIGAR, OTULIN, CDH4, RBMS2, C8orf82, DNAJB12, DAB1, KCNK10, GFRA2, SSH1, OTUD7B, TIMP4, PHF24, SRP19, IL7R, NECAB1, OPRM1, SYNPO, MLLT6, PDXK, ARL10, MGRN1, ATCAY, TLR4, GNAI1, ENDOV, SGIP1, PTEN, TMEM33, HLF, EPHA5, CLU, CSK, PTPN18, SORBS1, KLF7, CTSC, GNB5, TRERF1, AKR1D1, LRCH3, CEP57L1, SAMD12, HES2, FMN1, SCARB1, SCN3B, MAPK6, CCDC85C, TFCP2L1, MARCKSL1, KIAA1143, SFXN5, CCNB1, LINGO2, NR4A3, CHMP4C, SPTBN4, LZIC, MYNN, KCNN3, DENND3, CDH23, RAB11FIP1, CYSTM1, ARRDC3, GNAO1, CRPPA, PGM2L1, AGO1, FAM149B1, SH3TC2, CLEC16A, CTSS, DCC, UCK2, ABCB8, VASH1, SFTPA1, ATAD1, NHSL3, STX11, NFIC, ZNF813, CYB561A3, CUL3, SNTB2, TTPAL, SELPLG, ZNF678, MBD4, AGO2, KLHL4, PEAR1, SCAI, GPAM, RRAGD, GDA, KYNU, TIA1, ARHGEF7, NIPAL2, SORBS2, INTS3, JARID2, ASPH, TGFBR1, SLC23A2, STOX2, KCNJ5, SLC7A14, PREX1, MOB3A, CLDN3, GGACT, PRLR, PLEKHO2, KNDC1, SLITRK2, AFF2, RET, SLC30A8, SLA2, KCTD7, SAMD5, FOXN2, ZNF658, RBM18, MRRF, TMEM106B, ASXL3, JOSD1, TOX4, APLP1, FGF13, CARD6, GPATCH2L, CSMD1, ADAMTS2, ZNF778, HMGA2, CCDC150, BSN, ST8SIA4, NRG1, PDZD8, THNSL2, VAMP1, SASS6, CD96, GAS7, KCNA6, TGFBRAP1, CACNG7, LRP8, PDE3A, FNBP1, RHEB, NOVA1, STAM, LLPH, MAPK8, NXPH3, SCAMP4, PSAPL1, SMOC1, SLC5A7, STRBP, CSRNP3, RXRA, RIMS4, SWAP70, SOX4, CNTNAP5, HILPDA, KCNK3, NOTCH2, TIFAB, CD44, RAG1, NSL1, IQGAP3, BCL7A, ZNF141, FAAP20, TMEM74, TRABD2B, LIG4, PCDHA9, ZNF431, SLC24A2, EBF4, ADM2, AAK1, DHX33, ZDHHC3, DBNL, ANKRD52, RNF8, POU2F2, GADL1, CASQ2, MEF2D, MS4A7, KCNJ10, GFER, ELF5, DLG2, ADAMTS12, NUGGC, JRK, ERGIC2, ZNF99, SH2B1, ZNF708, ZNF844, DLGAP2, PTAFR, BEND6, COL20A1, HPGDS, TCF7, SLC12A5, SLC5A12, GREM2, FKBP15, NOTCH3, FST, TIAM1, FXN, METTL15, TMEM154, ZC3H12C, PLD5, RBMS3, RAB30, IYD, TFDP2, DPH3, PCDH11Y, SPRY3, SCN8A, KCNMB4, EVPLL, TDRP, VMAC, CPA3, MDGA1, APOL2, GAB1, FAM53A, ZBTB46, ERN1, CORO2A, MARK4, MBD2, GSTCD, TFAP2B, RASSF2, PDS5B, PTGDR, RPL28, OR51E2, SLC6A19, ITGB4, CD84, PRMT2, TMEM182, DSE, IPO8, PRDM11, PGM3, CIMAP3, KCNV1, KCNJ16, KIF6, ZNF208, ANKS6, PID1, TIAL1, PSMA4, PRCD, STS, NANOG, NR1H2, IRS1, MMAA, ACOX1, CCDC174, PECAM1, DDI2, ADGRD1, KLHDC1, CNNM3, DDA1, CD109, ITGA1, SETD5, C1QTNF7, PRKG1, CACNA1C, KLHL5, RC3H1, UBE2D1, SCN4B, KLF13, L1TD1, ATF7IP, BPNT2, FSTL4, ABL2, BMP5, MKLN1, SPATA2L, ABI2, HAS3, ARHGEF9, HHIPL1, REEP3, FBXO42, CDH12, AKAIN1, CCDC141, ZBTB37, LRRC19, INPP4B, SVIP, MACROD2, ADAM22, FCRLA, SPCS2, AMZ1, ST3GAL2, LDLRAD3, SGPP2, HMGCLL1, TENM1, CFAP418, SEMA5A, CTRC, PDGFD, RCC1, NTRK3, BMPR1B, ALG10B, EPHA6, SPATA31D4, SLC5A3, PNMA3, KPNA4, FAM168B, GALNT6, HYKK, GATAD2B, ZNF516, DPPA4, CCND2, SV2B, FOXP2, AJAP1, HTR5A, RAPGEF1, RPL23, LMO4, C3orf70, METAP1D, NATD1, HNF4G, SHOC2, MKX, GABRE, RAB18, OPCML, PDE4A, TXNL4B, LIPG, FBXO22, ADAMTS5, TMED5, BAG1, MLEC, PERP, SLITRK1, GRIA4, CEP85L, FAM216B, RGMB, ZNF471, EIF1AD, IGFBP5, WASHC1, TTBK2, SELENOI, SENP7, WNT7A, CADM1, RAP2B, SFMBT2, KAT6A, PPP1R16B, NUP205, TTC14, GPR63, INF2, ZNF33B, FGF14, POLR3K, CACNA2D4, HS6ST1, PKHD1L1, COBLL1, FAM133A, EPB41L4B, GLT1D1, LRRTM3, PALM2AKAP2, ZNF493, TRAM2, ZDHHC17, ZNF814, CFAP68, NOTCH2NLA, TLK1, ECE1, DDX17, LAPTM5, CALHM1, LILRB2, DENND1B, CC2D1B, TMEM106C, LEP, B3GAT2, TLN2, FSTL1, KCNC2, PGBD5, EPB41L1, MYO1H, CPT1A, USP9X, IRX2, LRRC7, LRCH1, CFAP65, CARF, FBXL16, ZDHHC6, LONP2, STON2, FBXL20, EGR2, ULK3, ZNF621, ZNF562, ZNF280B, RAB3B, HOOK3, VWC2L, PTPRD, PEG10, TFEC, FRAT1, ABCC9, FRAT2, ACTR3, SLC22A23, NUCKS1, DPF3, MKNK2, EEF1AKMT2, TOM1L2, VAX1, SPOCK2, TXN2, QKI, DGKE, DIPK2B, PCDH15, FOXK1, RAP1A, CACNA1I, DYRK1A, NETO1, LYRM7, SLC6A7, MCTS1, EEIG1, ATP10B, INHBB, FAIM2, CAMK4, CEP97, SNTG1, ETNK1, KCNQ2, CACNA2D1, PRKX, DFFA, CAV2, TRAFD1, SRD5A2, SEC14L4, PTAR1, CA12, WTIP, PTBP3, ENAH, STXBP5L, ADAMTS6, ARSG, SMAD2, ATP8A2, GREM1, CCSAP, HS3ST3B1, INSYN2A, USF3, RPS6KA2, FBXO3, GALNT5, PEX5L, HMGCS1, ANGPT1, DCUN1D5, ADAMTS17, GRIA1, VEPH1, AGFG1, RAB3C, MTURN, ARHGAP23, PLEKHA6, SPECC1, ZNF727, MIB1, IKZF2, THSD4, GPR158, SYT7, NCOA3, SLC5A1, TRIM9, BNC2, MAP3K2, TP73, KIF11, GPRIN2, AP2B1, WAC, ABCB5, SGTB, B4GALT6, ANKH, POGK, SLC6A4, SLC44A1, ZNF527, TMEM201, IGF1R, CSMD3, NCBP3, SOAT1, POLR2F, FZD3, MAPK9, ZNF507, DCP2, SMPD3, FAM124A, ACTMAP, SLC35F3, TMEM267, TULP4, SPATA6L, PLAG1, RPRM

Column: NIHMS1928233-supplement-7.xlsx-S2B_Oncogenic_Translation-Gene
Caption: TAN patients, allowing us to interrogate how 3′ UTR mutations associate with patient prognosis (**Table S6A**)
Genes (12): MBL2, SSBP2, IL1RAP, ZNF268, IGF1R, NOVA1, MSI2, ZMIZ2, FOXN2, GLIPR1, ZBTB41, SYNJ2BP

Column: NIHMS1928233-supplement-7.xlsx-S2C_Oncogenic_Stability-Gene
Caption: TAN patients, allowing us to interrogate how 3′ UTR mutations associate with patient prognosis (**Table S6A**)
Genes (11): LSAMP, ASCL1, ARHGEF7, FXR1, MBD2, OLR1, DPF3, DIDO1, PPP1R15B, KCNQ2, PRDM16
